Paper: PMC12407355
Source: Rummagene, which extracts columns of genes from supplementary tables. Genes are given as human symbols even where the study used another organism, and not in the table's order.

Column: ADVS-12-e02774-s001.pdf-0-Genes
Genes (52): ACTA2, ADAM12, ADAMTS12, AEBP1, ARSI, CALD1, CCDC80, CCN2, CDH11, CHRDL2, CILP, CNN1, COL16A1, COL3A1, COL5A1, COL6A2, COL6A3, COL8A1, COL8A2, COMP, CTHRC1, DPYSL3, EMILIN1, FAM20C, FAP, FBN1, FGF7, FLNC, FMOD, FN1, FSTL3, GEM, INHBA, ITGA11, LOX, MFAP5, MXRA8, MYL9, PDLIM3, PLN, PTGIS, PXDN, RCN3, RGS2, SPON1, SSC5D, TAGLN, TGFB3, THBS2, TIMP2, TPM2, VCAN

Column: ADVS-12-e02774-s001.pdf-1-C0_PTGDS__CAF
Genes (16): APOE, CCN1, CFD, FBLN1, GSN, IGF1, ITM2A, MATN2, PTGDS, PTGS2, RACK1, RGCC, SERPINE2, SFRP1, SFRP2, TNFAIP6

Column: ADVS-12-e02774-s001.pdf-1-C1_MUSTN1__CAF
Genes (16): ADIRF, ADRA2A, BCAM, CRIP1, DES, DSTN, HES4, MUSTN1, MYH11, MYL9, PLN, PTP4A3, SORBS2, SPARCL1, TAGLN, TPM2

Column: ADVS-12-e02774-s001.pdf-1-C2_CXCL14__CAF
Genes (15): BMP5, CXCL14, CYGB, ENPP2, HSD17B2, NRG1, PDGFD, PDGFRA, PITX1, PLAT, SLC14A1, STC1, TMEM176B, TRPA1, WNT5A

Column: ADVS-12-e02774-s001.pdf-1-C3_MMP11__mCAF
Genes (16): ARL4C, COL10A1, COL11A1, COL12A1, COL1A1, COL1A2, COL3A1, COL5A1, CTHRC1, DIO2, MFAP2, MMP11, NTM, POSTN, SFRP4, SPARC

Column: ADVS-12-e02774-s001.pdf-1-C4_PLA2G2_A_CAF
Genes (16): C3, CCDC80, CD34, CFD, CILP, CYP1B1, DCN, EFEMP1, FBLN2, GSN, ITM2A, MFAP5, OGN, PCOLCE2, PI16, SFRP4

Column: ADVS-12-e02774-s001.pdf-1-C5_CCL21__CAF
Genes (16): ARHGAP15, CCL19, CCL21, CFHR1, ECRG4, FHL5, HOPX, LGI4, LHFPL6, NR2F2, PTGER1, RGS16, SSTR2, STEAP4, SYNPO2, TINAGL1

Column: ADVS-12-e02774-s001.pdf-1-C6_IGLC1__CAF
Genes (8): C1orf56, CD24, CD74, HEXIM1, HLA-DRA, KRT17, KRT19, VMP1

Column: ADVS-12-e02774-s001.pdf-1-C7_RGS5__CAF
Genes (14): ANGPT2, ARHGDIB, COL18A1, COL4A1, COL4A2, COX4I2, EGFL6, FRZB, GJA4, HIGD1B, IFI27, PPP1R14A, RGS5, THY1

Column: ADVS-12-e02774-s001.pdf-2-LMCD1
Genes (47): ADH1B, BASP1, C7, CCDC80, CFH, CHRDL2, CLU, COL14A1, CSF3, DCN, DPT, EMP1, FBLN2, FBLN5, FGF7, FST, FTL, GPNMB, GPRC5A, HTRA1, LUM, MGP, MGST1, MMP2, MMP23B, NOP53, NPC2, OGN, PI16, PLPP3, PLTP, PTGES, PTN, PTX3, QSOX1, RHOBTB3, SELENOM, SELENOP, SERPINE1, SERPINF1, SLC19A2, SMPDL3A, SOD2, SPON1, SRPX, TFPI2, THBS1

Column: ADVS-12-e02774-s001.pdf-2-ACTA2
Genes (51): ACTG2, APOLD1, C11orf96, CAVIN3, CCDC3, CNN1, COXFA4L2, CRIP2, CSRP1, CSRP2, DBNDD2, DMPK, EFHD1, FLNA, FRZB, GADD45B, GJA4, HEYL, HRH2, HSPB1, ID4, ITGA7, LBH, LMOD1, MAP3K7CL, MCAM, MFGE8, MYL6, MYLK, NET1, NOTCH3, NRARP, NRGN, NTRK2, NUDT4, PGF, PHLDA2, PPP1R14A, PRPH, RCAN2, RERGL, RGS5, RHOB, SELENOW, SGCA, SLC25A4, SNCG, SYNM, TINAGL1, TPM1, ZFHX3

Column: ADVS-12-e02774-s001.pdf-2-NDNF
Genes (51): ABCA8, ADM, AGT, AKR1B1, APCDD1, AREG, ATP1B1, BMP4, BST2, C1S, CCN1, CCN2, COL8A1, CTSC, CXCL8, DKK3, EMID1, EMILIN1, ENC1, F3, FHL2, GDF15, GJA1, HHIP, HLA-A, HLA-C, IGFBP3, IL32, ITGA8, ITM2C, KRT17, LGALS3BP, LTBP4, LUM, MFAP4, NBL1, NCOA7, NHERF2, OSR2, OTULINL, PDPN, PLAU, PLPP1, RARRES2, TCF21, TCIM, TGFBI, TGM2, TMEM119, TMEM158, TMEM176A

Column: ADVS-12-e02774-s001.pdf-2-COL8A1
Genes (43): ADAM12, AEBP1, ANTXR1, BGN, CCL11, CDH11, CERCAM, CHI3L1, COL15A1, COL5A2, COL6A1, COL6A3, CTSK, EMILIN1, FAP, FKBP10, FN1, GREM1, IL32, INHBA, ISLR, LGALS1, LOXL1, LUM, MARCKS, MDK, MMP14, MMP2, MRC2, MXRA5, MXRA8, NBL1, NREP, PDPN, PLAU, RARRES2, RCN3, SERPINH1, SPON2, SULF1, THBS2, TMEM158, VCAN

Column: ADVS-12-e02774-s001.pdf-2-OMD
Genes (50): ABI3BP, ADD3, ADH1B, ANXA1, ANXA2, APOD, ATP5F1E, C1R, C1S, CADM3, CCN1, CCN2, CD55, CLEC3B, CLU, CST3, CXCL14, CYBRD1, FBLN1, FBLN5, FBN1, FSTL1, GPC3, GPNMB, HAS1, HTRA3, IGF1, IGFBP6, MEDAG, MGP, MGST1, PDGFRL, PLA2G2A, PLAC9, PTGIS, RAMP2, S100A10, S100A13, S100A6, SCARA5, SEMA3C, SERPINF1, SERPING1, SFRP2, SLIT3, SLPI, TNXB, TSPAN8, UAP1, VIT

Column: ADVS-12-e02774-s001.pdf-2-SLC7A2
Genes (29): ACTA2, ADAMTS4, ADISSP, CCL2, CD44, CD59, CNN3, COL4A1, CPE, CPM, CXCL2, DEPP1, EPAS1, EPS8, FABP4, FGF7, GJA4, ID4, IFITM1, IFITM2, IGFBP2, IGFBP7, MAP1B, MT1A, MT1M, MTHFD2, NOTCH3, SMOC2, SOCS3

Column: ADVS-12-e02774-s001.pdf-2-TPPP3
Genes (49): ADAP2, ADGRF5, B2M, BGN, CALD1, CDH6, CFL1, CHN1, CRIP1, CRIP2, CSPG4, DBNDD2, EHD2, ESAM, FAM162B, FJX1, FOXS1, GAPDH, GJC1, GMFG, GUCY1A2, GUCY1B1, HOPX, IGFBP7, ISG15, ITGA1, KRT18, LOXL2, LURAP1L, MCAM, MEF2C, MYO1B, NOTCH3, NR2F2, OAZ2, OLFML2A, PDGFA, PDGFRB, PGF, PLXDC1, PTP4A3, RHOC, SEPTIN4, SPARC, TBX2, TESC, TINAGL1, UACA, WFDC1

Column: ADVS-12-e02774-s001.pdf-3-CREB5
Genes (50): ABI3BP, ABL2, ACSL4, ARID5B, ATP5F1E, ATP5ME, ATP5MG, ATP5MJ, BDKRB1, CCL11, CCN2, CXCL1, CXCL12, CXCL8, CYBRD1, DKK1, EFEMP1, ELN, ELOB, ERRFI1, FCGRT, G0S2, GAS6, GREM1, IGFBP5, IGFBP6, LIF, MEDAG, MFAP4, MT2A, NFATC2, OLFML3, PLAC9, PLAUR, PLIN2, RARRES1, RCAN1, RND3, SAT1, SELENOK, SELENOS, SERPINA3, SLPI, TGFBR3, TIMP1, TNFAIP3, TNXB, UGDH, ZFP36L1, ZFP36L2

Column: ADVS-12-e02774-s001.pdf-3-ADAMTS9
Genes (50): ACTN4, ADAMTS1, ADAMTS4, AK1, ARPC1A, ATF3, ATP1B3, BTG2, C12orf75, C1QTNF1, CAVIN1, CCDC107, CD151, CDKN1A, CHCHD10, CKB, COXFA4, CPM, CREM, CRISPLD2, CRYAB, CYCS, FHL1, FKBP5, HCFC1R1, HES1, IL6, JAG1, KLF2, LPP, MAP3K20, MGST3, MKNK2, MT1A, MT1M, MT1X, MTHFD2, PDGFA, PDK4, PPP1R12A, PPP1R12B, RGS16, SERTAD1, SH3BGRL, TBC1D1, TNS1, TOB1, TSC22D1, YBX3, ZNF331

Column: ADVS-12-e02774-s001.pdf-3-EMP1
Genes (42): ATP5ME, ATP5MG, ATP5MJ, ATP5PF, C7, CAVIN1, CAVIN3, CFH, CTSK, CXCL12, DKK1, DPT, ELOB, EMP3, F10, FGF7, GPX3, HAS2, LIMA1, NFIB, NNMT, PLTP, PMP22, PODN, PRELP, PRSS23, PTN, RACK1, RARRES1, RGCC, SDCBP, SELENOM, SELENOP, SELENOS, SELENOW, SEPTIN7, SH3BGRL3, SMIM14, TCEAL9, UGDH, UGP2, USP53

Column: ADVS-12-e02774-s001.pdf-3-PPIA
Genes (37): ACTA2, ADISSP, ARPC5, ASPN, ATP5F1B, CCND1, CD248, CD59, CHCHD10, CLIC1, COL5A2, EPAS1, F2R, HLA-B, ID1, ID3, IFITM1, IGFBP2, KCNE4, KCNJ8, LAMA4, LGALS1, LHFPL6, MAP1B, MYH9, MYL12A, NREP, PAG1, PFN1, POMP, PRSS23, SEPTIN11, SEPTIN7, SERPINI1, STOM, TUBA1B, VAMP5

Column: ADVS-12-e02774-s001.pdf-5-Genes
Genes (9): ACTB, CREB3L1, HOXB9, MMP11, NFE2L3, NFIC, POSTN, SOX18, WNT5A
